Paper: PMC7650166
Source: Rummagene, which extracts columns of genes from supplementary tables. Genes are given as human symbols even where the study used another organism, and not in the table's order.

Column: v1.xml-Table_1-Gene
Genes (7): ACAN, S100A4, COL10A1, NFAT5, SOX9, RUNX2, COL2A1
